Paper: PMC5697344
Source: Rummagene, which extracts columns of genes from supplementary tables. Genes are given as human symbols even where the study used another organism, and not in the table's order.

Column: 12859_2017_Article_1925.nxml--Genes_names
Caption: to reveal the relation between those genes and their involvement in breast cancer (Table **4**)  Relationship of the top 6 expressed genes with breast cancerSFRP1GSTM3SULT1E1MBTRIM29VSTM2L
Genes (97): BMP7, DSC3, IGFBP7, GNA15, CASP1, CD109, TNS4, INHBB, GSTM3, OSR2, LAMC2, PDZK1IP1, KRT7, FOXA1, NNMT, CAV1, DSG3, EEF1A2, GFRA1, UCP2, GSDME, AKR1B1, TFF1, FXYD5, SERPINB5, RAB25, C3, PNLIPRP3, SLC26A2, KRT80, DNER, PTGES, SLPI, EPCAM, PLD5, S100A8, EMP3, LAMB1, EMP1, ZBED2, HTRA1, TBL1X, FKBP5, CAVIN3, KRT19, GJB5, TSPYL5, KRT81, SLC2A10, ABLIM3, S100A2, MSLN, ZBTB16, GSTP1, SNCA, IFI16, IRX4, TNNI2, TFCP2L1, VIM, ADRB2, SLC24A3, TRIM29, FOXO1, SACK1A, IGFBP5, IGFBP4, HENMT1, RAB38, KRT5, CAVIN2, CLCA2, VSTM2L, BIRC3, BNC1, IL20RB, CPVL, SYTL2, TGFBI, CLMP, TP53I3, IL18, CEP15, KRT14, RAC2, FBP1, KRT6A, SULT1E1, GPX1, FAM174B, SNAI2, MT1E, CXCL1, ALOX15B, LDHB, EFEMP1, SFRP1

Column: 12859_2017_Article_1925.nxml--Gene_symbol
Caption: to reveal the relation between those genes and their involvement in breast cancer (Table **4**)  Relationship of the top 6 expressed genes with breast cancerSFRP1GSTM3SULT1E1MBTRIM29VSTM2L
Genes (6): SFRP1, MB, GSTM3, TRIM29, SULT1E1, VSTM2L
